Paper: PMC3025804
Gene lists read by software from the paper's tables and supplementary files (Rummagene). Names were converted to human gene symbols, whatever the organism studied; row order is not kept.

Column: v1.xml-Table_I-Unnamed_0
Genes (10): TLR6 TLR4 TLR8 TLR2 TLR10 TLR5 TLR7 TLR9 TLR3 TLR1
